Paper: PMC11203138
Source: Rummagene, which extracts columns of genes from supplementary tables. Genes are given as human symbols even where the study used another organism, and not in the table's order.

Column: foods-13-01865.nxml-Table_1-No_2
Genes (5): RPS13 RPS15 RPS16 RPS17 RPS18
